Paper: PMC4661791
Gene lists read by software from the paper's tables and supplementary files (Rummagene). Names were converted to human gene symbols, whatever the organism studied; row order is not kept.

Column: NIHMS64932-supplement-Supplementary_Tables.xlsx-Index-Table
Caption: In a combined analysis of up to 69,360 women of European ancestry (**Supplementary Table 1**)
Genes (15): PSMD1, RPS13, RPS15, RPS16, RPS17, RPS18, RPS19, RPS20, RPS21, RPS23, RPS24, RPS25, RPS26, RPS27, RPS5

Column: NIHMS64932-supplement-Supplementary_Tables.xlsx-S2_GWAS_clumped-Closest_Gene
Caption: In a combined analysis of up to 69,360 women of European ancestry (**Supplementary Table 1**)
Genes (46): ABCC5, ACSL1, APTX, ARID3A, ASH2L, BRCA1, C6orf15, CHD7, DDX17, DIDO1, EIF3M, EXO1, FNDC4, FSHB, GORASP2, GRIP1, GSPT1, HAPSTR1, HELQ, INO80, LRRC41, MCM8, MSH6, NOTCH4, PGAP3, PITPNM2, PIWIL1, PNP, POLG, PRIM1, PRRC2A, RHBDL2, RPAIN, SH3PXD2B, SLC25A12, SLC60A2, SPPL3, STX6, SYCP2L, TASOR2, TDRD3, TENT4A, TLK1, TMEM150B, UIMC1, ZNF729

Column: NIHMS64932-supplement-Supplementary_Tables.xlsx-S3_GWAS_Conditional_results-GRAIL_gene
Caption: In a combined analysis of up to 69,360 women of European ancestry (**Supplementary Table 1**)
Genes (13): APEX1, CHEK2, DMC1, EXO1, MSH5, MSH6, PARL, POLG, RAD54L, REV3L, STAR, STARD3, TENT4A

Column: NIHMS64932-supplement-Supplementary_Tables.xlsx-S3_GWAS_Conditional_results-Muther_eQTL
Caption: In a combined analysis of up to 69,360 women of European ancestry (**Supplementary Table 1**)
Genes (6): BRSK1, FAAH, GTF3C2, HELB, PGAP3, ZNF346

Column: NIHMS64932-supplement-Supplementary_Tables.xlsx-S3_GWAS_Conditional_results-Blood_eQTL
Caption: In a combined analysis of up to 69,360 women of European ancestry (**Supplementary Table 1**)
Genes (8): APTX, DIDO1, HELB, NSUN4, PGAP3, PRIM1, RPAIN, UIMC1

Column: NIHMS64932-supplement-Supplementary_Tables.xlsx-S3_GWAS_Conditional_results-High_LD_Coding
Caption: In a combined analysis of up to 69,360 women of European ancestry (**Supplementary Table 1**)
Genes (11): BRCA1, DIDO1, EXO1, FANCI, GSPT1, HELB, KDELR3, MCM8, NLRP11, PRIM1, REV3L

Column: NIHMS64932-supplement-Supplementary_Tables.xlsx-S3_GWAS_Conditional_results-Closest_gene
Caption: In a combined analysis of up to 69,360 women of European ancestry (**Supplementary Table 1**)
Genes (48): ABCC5, ACSL1, APTX, ARID3A, ARL14EP, ASH2L, BRCA1, CHD7, DDX17, DIDO1, EIF3M, EXO1, FNDC4, FSHB, GRIP1, GSPT1, HAPSTR1, HELB, HELQ, INO80, LRRC41, MCM8, MSH5, MSH6, NFKBIL1, NLRP11, PGAP3, PITPNM2, PIWIL1, PNP, POLG, PRIM1, RHBDL2, RNF44, RPAIN, SH3PXD2B, SLC60A2, SLCO4A1, SPPL3, STX6, SYCP2L, TASOR2, TDRD3, TENT4A, TLK1, TMEM150B, UIMC1, ZNF729

Column: NIHMS64932-supplement-Supplementary_Tables.xlsx-S7_Exome_SV_dis_rep-Unnamed_6
Caption: In a combined analysis of up to 69,360 women of European ancestry (**Supplementary Table 1**)
Genes (9): FIGNL1, HELB, MARCHF7, NAV3, NRBP2, SACS, SLCO4A1, TLN2, ZFYVE19

Column: NIHMS64932-supplement-Supplementary_Tables.xlsx-S9_GRAIL_results-Candidate_gene_s
Caption: In a combined analysis of up to 69,360 women of European ancestry (**Supplementary Table 1**)
Genes (45): ACSL1, APEX1, APTX, BRCA1, BRSK1, CCDC73, CHD7, CHEK2, CPEB4, DENR, DMC1, EXO1, FANCI, FSHB, GCM2, GRIP1, GSPT1, HAPSTR1, INO80, MCM8, MDC1, MR1, MRPS18C, MSH5, MSH6, PARL, PIWIL1, PRIM1, R3HDM4, RABEP1, RAD54L, RHBDL2, SH3PXD2B, SLC17A9, SNX17, SPRY4, STAR, STARD3, TDRD3, TENT4A, TFPI, TLK1, UIMC1, ZFP42, ZNF676

Column: NIHMS64932-supplement-Supplementary_Tables.xlsx-S11_eQTLs_-_full_results-Gene
Caption: In a combined analysis of up to 69,360 women of European ancestry (**Supplementary Table 1**)
Genes (46): APTX, ARL14EP, BRCA1, BRSK1, CBY1, CHAC1, CHD7, DDAH2, DDX17, DIDO1, EIF2B4, FAAH, FGFR4, GORASP2, GRIP1, GSPT1, GTF3C2, HELB, INO80, IP6K3, ITPKA, JOSD1, KDELR3, KRTCAP3, MRPS18C, MSH5, MSH6, NDRG2, NRBP1, NSUN4, PGAP3, PNP, PPM1G, PRRC2A, RAD54L, RND2, RPAIN, SAPCD1, SMU1, SNX17, STX6, SUN2, TLK1, UIMC1, VAT1, ZNF346

Column: NIHMS64932-supplement-Supplementary_Tables.xlsx-S12_STRING_results-Node_1
Caption: In a combined analysis of up to 69,360 women of European ancestry (**Supplementary Table 1**)
Genes (88): ABRAXAS1, APC2, ATP5F1B, ATPAF1, B4GALT1, BABAM2, BRCA1, BSG, CASP3, CDK19, CENPU, CHEK2, COL20A1, DDX17, DYNC1I2, EIF2B4, EIF4EBP1, EIF4G1, EPN1, ETV4, EXO1, EZH1, F12, FAF2, FYN, GAD1, GLS2, GP1BA, GRB7, GRIP1, GSDMB, HK3, HLA-B, HLA-C, HNF1A, HSD17B6, HSPA1A, HSPA1B, HTR3D, HTR3E, IRF2, KCNQ2, KIR3DL1, KNL1, KNTC1, LSM2, LTB, LY6G6F, MDC1, MED1, MED16, MED24, MICA, MIS12, MKNK1, MSH6, NCR3, NDUFAF1, NDUFB6, NDUFS5, NFX1, OASL, OR4K13, PFKFB3, POLR2H, PSMD2, PSME3, PTBP1, RAB2A, RAD51, RAD54L, RPL27, RPL28, RPS15, SRSF9, STAT2, STK11, TAC3, TCAP, THRA, TNF, TNNI3, U2AF2, UIMC1, UQCRH, USP7, VPS25, VPS37B

Column: NIHMS64932-supplement-Supplementary_Tables.xlsx-S12_STRING_results-Node_2
Caption: In a combined analysis of up to 69,360 women of European ancestry (**Supplementary Table 1**)
Genes (101): ABAT, AP2M1, ATP5F1B, ATP5F1D, BABAM2, BAG1, BIRC7, BRCA1, BRSK1, C1QBP, CAD, CASC3, CBX6, CENPU, CHMP5, COL9A3, CSNK1E, DERL2, EGFL8, EIF2B5, EIF4G1, ERBB2, ETV4, F12, FANCI, G6PC1, GCNT2, GLS2, GORASP2, GP6, GRB7, GTF3C2, HK3, HLA-C, HLA-DRB1, HLA-DRB5, HSPBP1, HTR3C, HTR3E, IFI35, IL23A, IL2RA, IRF2, KCNA4, KHK, KIR2DS4, KIR3DL1, KIR3DL2, KISS1R, KNL1, KNTC1, LSM1, LTA, MAPRE3, MED1, MED10, MED16, MED24, MIS12, MPIG6B, MSH2, MSH6, NDUFAF1, NDUFS5, NDUFS7, NELFE, NR1D1, OASL, OIP5, OR4K14, ORMDL3, PICK1, PIK3R3, PMM2, PNMT, POLR2E, PPM1G, PSMD2, PSMD3, PSME3, RAD51, RCN1, RPL19, RPL27, RPS15, SHMT2, SLC16A8, SRD5A1, SRSF9, STAT2, TCAP, TCF19, THRA, TNF, TNNT1, TUBG1, U2AF2, UBE2S, UIMC1, UQCRH, VPS25

Column: NIHMS64932-supplement-Supplementary_Tables.xlsx-S14_MAGENTA_cust_POI-Gene
Caption: In a combined analysis of up to 69,360 women of European ancestry (**Supplementary Table 1**)
Genes (29): AFF2, BMP15, DAZL, DIAPH2, DMC1, EIF2B2, EIF2B4, EIF2B5, FIGLA, FMR1, FOXL2, FOXO1, FSHR, GDF9, HFM1, INHA, INHBA, MSH5, NOBOX, NOG, NR5A1, PGRMC1, POF1B, POLG, RPL10, SALL4, SERPINE1, SOHLH2, STAG3

Column: NIHMS64932-supplement-Supplementary_Tables.xlsx-S15_MAGENTA_cust_Ovarian-Gene
Caption: In a combined analysis of up to 69,360 women of European ancestry (**Supplementary Table 1**)
Genes (116): ACKR3, ADAMTS19, AFF2, AGO2, AIRE, ALOX12, AMH, AMHR2, AR, BAX, BBS9, BCL2L1, BDNF, BICD1, BMP15, BMP2, BMP4, BMP7, BMP8B, BMPR1A, BMPR1B, BMPR2, C3orf38, CGGBP1, CNOT6, CPEB1, CXCL12, CXCR4, CYP1B1, DAZAP1, DAZL, DIAPH2, DICER1, DMC1, DNAJC8, DNMT1, EIF2B1, EIF2B2, EIF2B3, EIF2B4, EIF2B5, EPB41L5, EPS8, ESR1, FANCA, FANCC, FANCG, FANCL, FGF8, FIGLA, FMR1, FOXL2, FOXO1, FSHB, FSHR, FST, GALT, GDF9, GDNF, GHR, HDC, HFM1, INHA, INHBA, INHBB, KIT, KITLG, LHX8, LHX9, MGAT1, MOS, MSH4, MSH5, NANOS3, NGF, NOBOX, NOG, NR5A1, NTF4, NTRK1, NTRK2, PDPK1, PGRMC1, PIN1, PMM2, POF1B, POLG, POU5F1, PTEN, PTPRO, RAD51C, RALB, REC8, RERG, RFPL4A, RPA2, RPL10, RSPO1, SALL4, SERPINE1, SMAD3, SMPDL3B, SOHLH1, SOHLH2, SPO11, STAG3, STRAP, TAF4B, TIAL1, TMEM35A, TSC2, XPNPEP2, YBX2, ZAR1, ZFX, ZNF654

Column: NIHMS64932-supplement-Supplementary_Tables.xlsx-S22_MAGENTA_cust_Puberty-Gene_Symbol
Caption: In a combined analysis of up to 69,360 women of European ancestry (**Supplementary Table 1**)
Genes (151): ACAD11, ADARB2, ALOX15B, ANOS1, ASCC3, BCDIN3D, BCL11A, BDNF, BEND6, BMAL1, BRD8, BRWD1, BSX, BYSL, CA10, CADM1, CADPS2, CBX7, CCDC85A, CCNL1, CENPW, CHD7, COG4, COG6, CRTC1, CSMD1, CTBP2, DET1, DLGAP1, DLK1, DPYD, DST, EEFSEC, EIF4G1, ESR1, EVI5L, FGF8, FGFR1, FRS3, FSHB, FTO, FUT8, GAB2, GALNT10, GHR, GNPDA2, GNRH1, GNRHR, GPR45, GPRC5B, GTF2I, HCRTR2, HS6ST1, HTR1F, IGF2BP2, IGSF11, IL20RB, IMPG1, INHBA, JADE2, KCNK9, KCTD13, KDM3B, KDM4A, KDM4C, KISS1, KISS1R, KLF12, LEKR1, LEP, LEPR, LGR4, LIN28B, LRP1B, MAGEL2, MAP2K5, MCHR2, MKRN3, MRTFB, NCOA7, NDN, NEGR1, NFAT5, NPBWR1, NPTXR, NR0B1, NR4A2, NR5A2, NSMF, NTRK2, NUCKS1, OLFM2, OLFM3, OR2K2, PARP10, PCDH7, PCSK1, PCSK2, PEX2, PGR, PHF21A, POU1F1, PROK2, PROKR2, PTH, PTPRD, PTPRF, PTPRK, RAB29, RDH8, RETN, RMI1, RORA, RXRG, SACK1B, SATB2, SCRIB, SEC16B, SEC23IP, SEMA3A, SIM1, SIRT3, SIX6, SLIT3, SMARCAD1, SOX10, STARD4, STXBP4, TAC3, TACR3, TBX6, TCF7, TENM2, TEX29, THRB, THRSP, TMEM18, TMEM245, TMEM38B, TNNI3K, TRA2B, TRPC6, TYW3, UBA7, VDR, WDR6, WSCD1, WWP2, ZBTB35, ZNF483, ZNF654

Column: NIHMS64932-supplement-Supplementary_Tables.xlsx-S26_Non-syn_vars_at_r-sq_0_8-GENCODE_gene
Caption: In a combined analysis of up to 69,360 women of European ancestry (**Supplementary Table 1**)
Genes (17): BRCA1, EXO1, FANCI, GSPT1, HELB, HELQ, KDELR3, MCM8, MRPS18C, NBR1, NLRP11, NSUN4, PRIM1, PRRC2A, REV3L, RPAIN, STARD3

Column: NIHMS64932-supplement-Supplementary_Tables.xlsx-S27_Functional_sift_poly_model-Unnamed_9
Caption: In a combined analysis of up to 69,360 women of European ancestry (**Supplementary Table 1**)
Genes (12): BRCA1, EXO1, GSPT1, HELB, HELQ, MCM8, NBR1, NLRP11, PRIM1, REV3L, RPAIN, SLCO4A1
